Paper: PMC6322269 (part 2 of 3)
Source: Rummagene, which extracts columns of genes from supplementary tables. Genes are given as human symbols even where the study used another organism, and not in the table's order.

Column: 13072_2018_252_MOESM3_ESM.xlsx-Supplementary_data_file_2F-Unnamed_3
Genes (2268): AACS, AADACL4, ABAT, ABCA13, ABCB5, ABCC1, ABCC12, ABCC4, ABCG1, ABCG2, ABHD14A-ACY1, ABLIM1, ABLIM2, ABLIM3, ABO, ABR, ABRACL, ABTB3, ACACB, ACADSB, ACBD3, ACER1, ACKR3, ACOXL, ACSM3, ACTB, ACTL6B, ACTN1, ACTN2, ACTR3B, ACTRT2, ACVR1C, ADAM12, ADAM23, ADAMTS10, ADAMTS12, ADAMTS14, ADAMTS16, ADAMTS17, ADAMTS2, ADAMTSL2, ADAMTSL3, ADAP1, ADARB1, ADARB2, ADCY1, ADCY2, ADCY3, ADCY5, ADCY8, ADCYAP1R1, ADD2, ADGRA1, ADGRA2, ADGRB1, ADGRB2, ADGRD1, ADGRE1, ADGRG1, ADGRG5, ADGRL1, ADGRL2, ADGRV1, ADIPOQ, ADIRF, ADK, ADPRHL1, ADRA2C, ADSS1, AFAP1, AFF1, AFF3, AFG1L, AFP, AGAP1, AGAP3, AGBL1, AGBL4, AGO2, AGPAT3, AGPAT4, AGRN, AHCTF1, AHDC1, AHNAK2, AHRR, AIG1, AJAP1, AK3, AK8, AKAP9, AKNA, AKR1B15, AKR1E2, AKTIP, ALDH1A2, ALDH3B2, ALDH7A1, ALK, ALKBH7, ALOX5, ALPP, AMFR, AMN, ANK1, ANK3, ANKFN1, ANKHD1, ANKLE2, ANKMY1, ANKRD11, ANKRD24, ANKRD28, ANKRD45, ANKRD60, ANO1, ANO2, ANTXRL, ANXA6, ANXA7, ANXA8, ANXA8L1, AOAH, AP1M1, AP2A2, AP3B2, AP3D1, APBA2, APCDD1L, APOBEC3A, APPBP2, ARAP3, ARHGAP10, ARHGAP19, ARHGAP22, ARHGAP26, ARHGAP28, ARHGAP30, ARHGAP31, ARHGAP35, ARHGAP40, ARHGAP45, ARHGEF1, ARHGEF10, ARHGEF10L, ARHGEF16, ARHGEF17, ARHGEF2, ARHGEF33, ARHGEF37, ARHGEF4, ARID4B, ARIH1, ARK2C, ARL10, ARL3, ARL4C, ARMC2, ARMH3, ARPC5L, ARPP21, ARRB1, ARRB2, ARSA, ARVCF, ASAP1, ASAP2, ASB6, ASB7, ASCC2, ASCL2, ASGR1, ASGR2, ASIC2, ASIC4, ASPHD2, ASPSCR1, ASS1, ASTN1, ASTN2, ATAD2B, ATCAY, ATG16L2, ATG5, ATP10A, ATP10B, ATP12A, ATP13A3, ATP1A2, ATP1A3, ATP2B1, ATP2B2, ATP2B4, ATP2C2, ATP8A2, ATP9B, ATPSCKMT, ATXN1, ATXN7L1, AUTS2, AVPI1, AXIN1, AXIN2, AXL, B3GNT6, B4GALNT3, B4GALNT4, BACH1, BAGE5, BAHCC1, BANP, BATF3, BAZ2B, BBC3, BBS9, BCAM, BCAS3, BCL11A, BCL11B, BCL2, BCL2L14, BCL3, BCLAF1P2, BCO1, BDKRB2, BEGAIN, BFSP2, BHLHE23, BHMT2, BICRA, BIN1, BLK, BLOC1S4, BMERB1, BMP7, BOD1, BOD1L1, BORCS8-MEF2B, BPI, BPIFA2, BPIFB4, BRD4, BRD9, BRF1, BRSK2, BSND, BST1, BSX, BTBD17, BTBD7, C10orf120, C10orf67, C10orf90, C11orf24, C11orf87, C12orf75, C16orf54, C16orf95, C17orf67, C19orf12, C1QB, C1QTNF1, C1R, C1orf94, C21orf58, C2CD2, C2CD3, C2CD4B, C3, C3orf22, C3orf70, C4orf50, C5AR2, C9orf153, CA11, CA4, CA5A, CACNA1A, CACNA1B, CACNA1C, CACNA1D, CACNA1I, CACNA2D2, CACNA2D3, CACNB2, CACNB4, CACNG2, CACNG3, CACNG4, CACNG8, CALB2, CALD1, CALML5, CALN1, CAMK1, CAMK1D, CAMK2A, CAMK2B, CAMK2N1, CAMKK1, CAMKMT, CAMSAP3, CAMTA1, CAPN11, CAPN14, CAPN8, CARD11, CARD8, CASP8, CASQ1, CASS4, CASZ1, CATSPER1, CATSPERD, CBFA2T2, CBFA2T3, CBLB, CBLN1, CCAR2, CCDC12, CCDC124, CCDC14, CCDC142, CCDC187, CCDC188, CCDC197, CCDC39, CCDC57, CCDC60, CCDC62, CCDC63, CCDC8, CCL17, CCL24, CCN4, CCND1, CCND3, CCNE1, CCT4, CD109, CD300A, CD4, CD5, CD55, CD6, CD68, CD70, CD80, CD83, CD9, CDC16, CDC42BPA, CDC42BPB, CDC5L, CDCA4, CDH13, CDH17, CDH18, CDH20, CDH22, CDH23, CDH4, CDHR1, CDHR2, CDHR4, CDK14, CDK5RAP1, CDKN2C, CDRT4, CDS2, CDT1, CDYL2, CEACAM20, CELF2, CELF4, CELF5, CELSR1, CENPF, CENPW, CEP131, CEP152, CEP170B, CEP192, CEP85, CERK, CERS4, CES5A, CFAP161, CFAP299, CFAP46, CFAP74, CFAP77, CFAP92, CFAP95, CFAP99, CHCHD6, CHD5, CHLSN, CHMP7, CHRFAM7A, CHRM2, CHRNA3, CHRNA6, CHRNA7, CHRNB3, CHRNE, CHST11, CHST13, CHST15, CHST8, CIMAP1D, CIT, CITED2, CKS2, CLASP1, CLDN14, CLDN16, CLDN3, CLEC16A, CLEC17A, CLEC7A, CLIC4, CLIC6, CLIP2, CLMB, CLMN, CLMP, CLXN, CMC1, CMIP, CMKLR1, CNGB1, CNGB3, CNN1, CNNM4, CNOT3, CNST, CNTN2, CNTNAP2, CNTNAP5, COG4, COL12A1, COL13A1, COL14A1, COL15A1, COL17A1, COL18A1, COL1A2, COL22A1, COL23A1, COL25A1, COL26A1, COL27A1, COL4A1, COL4A2, COL5A1, COL6A2, COL6A3, COL8A2, COL9A2, COMP, COQ8A, CORO7, COX19, COX7C, CPAMD8, CPN2, CPNE2, CPNE4, CPNE7, CPT1A, CPT1C, CPXM2, CRAMP1, CRB2, CRBN, CREBBP, CREBRF, CRMP1, CROCC2, CRTAC1, CRTAM, CRTC1, CRYAA, CRYBB2, CRYL1, CSF1, CSF2RB, CSMD1, CSMD3, CSNK1D, CSNK1G2, CSNK2A1, CSPG4, CST11, CST4, CTIF, CTNNA3, CTNND1, CTNND2, CTRC, CTSD, CTSL, CTXN3, CUL3, CUL4A, CUX1, CUX2, CWH43, CX3CL1, CXCL12, CXCR5, CYFIP1, CYP11B2, CYP2E1, CYP2F1, CYP39A1, CYP4V2, CYRIA, CYRIB, CYS1, CYTH1, CYTH3, CYTH4, DAAM1, DAAM2, DAB1, DACT2, DAGLA, DAO, DAPK1, DAPK2, DCC, DCLK1, DCLK2, DCTD, DDR1, DDTL, DDX60L, DEFB115, DEFB125, DEGS2, DENND1B, DENND2A, DENND2B, DENND5A, DEPTOR, DERL3, DGKB, DGKG, DGKI, DGLUCY, DHCR7, DHRS3, DHRS4L2, DHX35, DICER1, DISC1, DLEC1, DLG1, DLGAP1, DLGAP2, DLGAP3, DLGAP4, DLK1, DMAC2, DMRT1, DNAH17, DNAH5, DNAH9, DNAJB4, DNAJB8, DNAJC10, DNAL4, DNER, DNM3, DOCK1, DOCK10, DOCK5, DOCK7, DOCK8, DOK7, DPEP1, DPEP2, DPF3, DPH7, DPP10, DPP6, DPYSL2, DRAXIN, DRC11L, DRC7, DRC9, DRD1, DROSHA, DSC1, DSCAM, DSCAML1, DTHD1, DTNB, DUOX1, DUSP8, DYM, DYSF, DZIP1L, EBF1, EBF3, EBI3, EBLN1, ECE1, ECPAS, ECSCR, EDAR, EEA1, EEF1A2, EFCAB11, EFCAB6, EFCC1, EFHC1, EFHD1, EGFR, EGLN3, EHD2, EHD3, EHMT1, EIF1, EIF2AK2, EIF2AK4, EIF2B5, EIF2D, EIPR1, ELAC2, ELAVL1, ELAVL3, ELFN1, ELFN2, ELK3, ELL, ELL2, ELMO1, ELN, ELP1, EMB, EMID1, ENOX1, ENPP6, ENSA, ENTR1, ENTREP1, ENTREP2, EP400, EPB41, EPB41L1, EPB41L2, EPB41L3, EPB41L4B, EPCIP, EPHA2, EPHA5, EPHA6, EPHA7, EPHA8, EPHB1, EPHB6, ERBB4, ERC2, ERCC4, ERCC6L2, ERG, ERI3, ERICH3, ERMARD, ESPNL, ESRRG, ETS1, ETV4, EVA1C, EVC, EVC2, EVI5L, EVL, EXD3, EXOC2, EXOC4, EXOC6B, EXOC7, EYA2, EYA4, F13A1, FABP3, FAF1, FAH, FAIM2, FAM110C, FAM124B, FAM13C, FAM149A, FAM163B, FAM167A, FAM171A1, FAM178B, FAM204A, FAM20C, FAM227A, FAM3B, FAM53A, FAM78A, FAM81B, FANK1, FARP1, FAT1, FAT3, FAT4, FAXC, FBLN2, FBN3, FBRSL1, FBXL18, FBXO16, FBXO21, FBXW11, FCER2, FCMR, FER1L5, FGD2, FGD3, FGF18, FGF3, FGF9, FHAD1, FHL2, FIBCD1, FIP1L1, FLCN, FLI1, FLT4, FMNL2, FNDC3A, FOCAD, FOXI2, FOXJ3, FOXK1, FOXK2, FOXL2NB, FOXN1, FOXN3, FOXP1, FOXS1, FREM1, FRMD1, FRMD3, FRMD4A, FRMD4B, FRMPD2, FSCN2, FSTL4, FXYD2, FXYD6, FYB2, FYN, FZD8, FZD9, G2E3, G3BP2, GABBR2, GABRA5, GABRB3, GABRG3, GABRR3, GAK, GAL, GAL3ST2, GALM, GALNT15, GALNT16, GALNT17, GALNT9, GALR1, GAS1, GAS6, GAS7, GATA4, GCGR, GCNT2, GDAP1, GET4, GFRA2, GFRAL, GGTLC2, GIMAP6, GLB1L3, GLDC, GLI2, GLIPR2, GLIS1, GLP1R, GLRX3, GLT1D1, GLT6D1, GMDS, GML, GNA12, GNA14, GNA15, GNAT3, GNAZ, GNG12, GNG4, GNG7, GNG8, GNLY, GOLGA8B, GOLM1, GON4L, GOSR1, GPA33, GPAT2, GPATCH2, GPBP1, GPC6, GPHN, GPM6A, GPR137B, GPR139, GPR155, GPR156, GPR158, GPR15LG, GPR39, GPT2, GRAMD1B, GRAMD4, GRB10, GRB2, GREB1, GREM2, GRHL2, GRHL3, GRID1, GRID2, GRIFIN, GRIK3, GRIK4, GRIN2A, GRK1, GRK3, GRK5, GRK7, GRM4, GRM7, GRM8, GSG1L, GSG1L2, GTF2F2, GTF2H3, GTF2IRD1, GTF3C1, GUCY2D, GYPA, GYPC, GZMB, GZMM, H3-3A, HAO1, HAS3, HCN1, HCN2, HCRTR1, HDAC4, HECW1, HEG1, HERC1, HERC6, HGSNAT, HHATL, HHIPL1, HIC2, HIPK2, HIPK3, HIVEP2, HIVEP3, HLF, HLX, HMCN2, HMGCLL1, HMX1, HNF1A, HNF4A, HOXC4, HPCAL1, HPSE, HPSE2, HRH1, HS3ST2, HS3ST4, HS6ST3, HSD17B14, HSD17B2, HSDL2, HSF2BP, HSH2D, HSPA12A, HSPBP1, HSPG2, HSPH1, HTR1F, HTRA1, HTRA3, HTT, HUNK, HUS1, HYCC1, HYDIN, ICA1, ID1, IFITM10, IFNAR2, IGF1R, IGFBP3, IGFBP4, IGSF11, IGSF21, IGSF9B, IKZF1, IL12RB1, IL12RB2, IL17REL, IL1A, IL21R, IL22RA2, IL27, IL31RA, IL34, IL4R, IL6R, IMPA2, INF2, INHBB, INO80, INPP1, INPP4A, INPP5A, INPP5B, INPP5D, INSR, INTS4, IPCEF1, IPO5, IQCE, IQSEC1, IRF4, ISCU, ITCH, ITGA11, ITGA9, ITGAM, ITGAV, ITGAX, ITGB2, ITGB5, ITGBL1, ITLN2, ITPKA, ITPKB, ITPR2, IYD, IZUMO2, JADE1, JADE2, JAKMIP1, JAKMIP3, JAZF1, JMJD1C, JPH2, JPH3, KALRN, KANK2, KANK4, KANSL1, KANSL1L, KASH5, KAZN, KBTBD11, KBTBD8, KCNA1, KCNAB2, KCNB1, KCNC1, KCNE4, KCNF1, KCNG1, KCNG2, KCNH2, KCNH5, KCNIP1, KCNIP3, KCNJ12, KCNJ18, KCNJ6, KCNK9, KCNMA1, KCNMB2, KCNN3, KCNQ1, KCNQ2, KCNQ3, KCNS3, KCNT1, KCP, KCTD15, KCTD16, KDM2B, KDM4B, KIAA0319, KIAA1217, KIAA1671, KIAA1755, KIAA2012, KIF12, KIF16B, KIF17, KIF1A, KIF21B, KIF25, KIF26A, KIF5C, KIF6, KIN, KIRREL3, KISS1, KLC3, KLF12, KLF6, KLHDC10, KLHDC4, KLHL26, KLHL29, KLHL38, KLK6, KLK7, KMT2C, KNDC1, KPNA1, KRT14, KRT77, KRT9, KRTDAP, KSR2, L3MBTL4, LAMA2, LAMA5, LAMC3, LAPTM4B, LARP4, LARS2, LAT2, LBP, LCK, LCLAT1, LCN1, LDLRAD2, LDLRAD4, LDLRAP1, LEMD1, LEP, LEPROTL1, LFNG, LGR6, LHFPL3, LHFPL7, LHPP, LHX2, LHX4, LIG4, LIMCH1, LIMK1, LIMS2, LINGO1, LINGO2, LKAAEAR1, LLGL2, LMF1, LMNA, LMNB2, LMO1, LOXHD1, LOXL2, LOXL3, LPA, LPCAT1, LPIN1, LPL, LPP, LRATD1, LRCH4, LRCOL1, LRFN1, LRFN2, LRGUK, LRIF1, LRP1, LRP11, LRP1B, LRP5, LRRC2, LRRC27, LRRC30, LRRC37B, LRRC4C, LRRC7, LRRC74A, LRRK1, LRRTM4, LRWD1, LSM14B, LSP1, LTO1, LUC7L3, LUZP2, LY6H, LY86, LYN, LYPD8, M1AP, MACROD1, MACROH2A2, MAFB, MAG, MAGI2, MAML2, MAML3, MAN1C1, MAN2B2, MANSC1, MAP3K13, MAP4K4, MAPK14, MAPK1IP1L, MAPK4, MAPT, MARCHF10, MARVELD3, MASP2, MAST1, MATCAP2, MATN1, MATN4, MB, MBD5, MBNL2, MBP, MC1R, MCCC2, MCF2L, MCM5, MCTP2, MEAK7, MED13L, MED27, MEF2A, MEGF6, MEIS3, MELTF, MEMO1, MESP1, METTL22, MFAP3L, MFGE8, MFSD2A, MGAM, MGAM2, MGAT4A, MGAT5B, MGRN1, MIB1, MICAL2, MICALL2, MINAR1, MINK1, MKRN3, MLLT1, MLPH, MLXIP, MLYCD, MMP2, MMP26, MMP8, MOBP, MOCOS, MORN3, MPDZ, MPEG1, MPP2, MPP7, MPPED1, MPRIP, MPZ, MREG, MROH5, MRPL1, MRPL11, MRPS14, MRTFB, MS4A15, MS4A18, MS4A4E, MSH2, MSI2, MSL2, MSRA, MT-ND1, MT-ND4, MT-ND5, MTA3, MTSS1, MTTP, MTUS2, MUC2, MUC3A, MUC4, MUC5AC, MUC6, MVB12B, MXRA8, MYBPC3, MYCT1, MYEOV, MYH11, MYL12BP2, MYL3, MYLK3, MYLK4, MYMK, MYO16, MYO18B, MYO3B, MYO7A, MYO7B, MYO9B, MYOM2, MYRF, MYRFL, MYT1, MYT1L, N4BP2L2, NACC2, NADSYN1, NAE1, NALCN, NALF1, NAPG, NBPF1, NCAN, NCAPD2, NCAPH, NCF4, NCKAP5, NCKIPSD, NCMAP, NCOR1, NCOR2, NDUFA10, NDUFAF6, NDUFV3, NECAB2, NEDD4, NEDD4L, NEDD9, NEU2, NEURL1, NEURL3, NFAM1, NFATC1, NFATC2, NFIC, NFIX, NGEF, NHEJ1, NHLRC2, NHSL3, NIBAN3, NID1, NINJ2, NKAIN2, NKAIN3, NKD1, NKD2, NKX1-1, NLRC3, NLRC5, NLRP1, NLRP8, NMT2, NMUR2, NOC4L, NOD2, NOG, NOS1, NOS3, NOVA2, NPAS3, NPEPL1, NPHP4, NPY4R2, NR2E3, NRG3, NRM, NRP2, NRXN1, NRXN2, NRXN3, NSD1, NSG2, NSUN6, NT5DC4, NTF3, NTM, NTN1, NTNG2, NTRK1, NUB1, NUBPL, NUCB1, NUDT14, NUDT2, NUMBL, NUP188, NWD1, NXN, NYAP2, OBSCN, OCA2, OGDH, OGDHL, OLFM1, OLFM2, OLFM3, ONECUT3, OPCML, OPN4, OPRD1, OPRL1, OPTC, OR10D3, OR10H5, OR2A12, OR2B11, OR2V1, OR56B4, OR8D2, OSBPL2, OSBPL5, OTOF, OTOGL, OTOR, OTOS, OTUD7A, OVGP1, OVOL2, P2RX4, P2RX5, PABPC3, PACC1, PACRG, PADI2, PALD1, PALLD, PAM, PAM16, PAQR5, PARD3, PARD6G, PARP10, PARVA, PARVB, PARVG, PAX5, PCBD2, PCBP3, PCDH1, PCDH7, PCGF2, PCNX1, PCP4, PCSK5, PDCD1, PDCD6IP, PDCL3, PDE10A, PDE1A, PDE2A, PDE4A, PDE4C, PDE4D, PDE9A, PDGFB, PDLIM3, PDS5A, PDXK, PDZD2, PDZD9, PDZK1IP1, PEBP4, PEPD, PER3, PEX5L, PFDN4, PFKP, PGBD2, PGBD5, PHACTR1, PHACTR2, PHACTR3, PHF2, PHF20, PHF21B, PHTF2, PHYHD1, PI16, PI4KA, PIAS1, PIAS4, PIEZO2, PIGG, PIGU, PIGX, PIK3C2B, PIK3CD, PIK3R4, PIK3R5, PIK3R6, PIP5K1B, PIP5K1C, PISD, PITPNM1, PITPNM2, PITPNM3, PIWIL1, PIWIL3, PKD1L1, PKD1L2, PKD2L1, PKHD1, PKLR, PKN1, PKNOX2, PLA2G10, PLA2G2C, PLA2G5, PLA2G6, PLAAT2, PLAG1, PLBD2, PLCB4, PLCG2, PLCL1, PLD1, PLEKHA2, PLEKHA5, PLEKHF1, PLEKHG4B, PLEKHM1, PLEKHM3, PLEKHN1, PLEKHS1, PLET1, PLG, PLIN3, PLPPR3, PLXDC2, PLXNA2, PLXNA4, PMEL, PMEPA1, PNLIPRP2, PNPLA7, PNPT1, PODNL1, PODXL, POLA2, POLR2A, POMK, POP1, POT1, POU2AF1, POU2AF2, POU2F2, POU6F2, PPARA, PPARGC1B, PPFIA3, PPFIBP2, PPID, PPIF, PPM1L, PPP1R14C, PPP1R9A, PPP2R2C, PPP3CA, PPP4R1, PPP6R2, PRAM1, PRAP1, PRCD, PRDM1, PRDM15, PRDM16, PRDM6, PRDM8, PRDM9, PRELID3A, PREPL, PREX1, PRG3, PRICKLE2, PRIMA1, PRKAR1B, PRKCA, PRKCB, PRKCD, PRKCE, PRKCG, PRKCQ, PRKCZ, PRKDC, PRKN, PRLH, PRPH, PRR23E, PRR33, PRR5L, PRRC2C, PRRX2, PRSS8, PSAT1, PSMB1, PSMD13, PSPH, PSTPIP1, PTAFR, PTCH1, PTGES, PTGFRN, PTGIS, PTGR2, PTH1R, PTK2, PTK6, PTK7, PTP4A2, PTPN13, PTPN14, PTPN20, PTPRD, PTPRE, PTPRF, PTPRG, PTPRH, PTPRJ, PTPRN2, PTPRS, PTPRT, PTPRZ1, PTTG1IP, PTX4, PVALB, PVALEF, PWWP2B, PXDN, PXDNL, PXK, PXMP4, PXYLP1, PYCR3, QRICH2, QTGAL, QTRT1, RAB11FIP2, RAB11FIP5, RAB30, RAB31, RAB37, RAB40B, RAB6B, RAB7B, RABGAP1L, RABGEF1, RAD51B, RADIL, RAF1, RAI1, RALB, RALGAPA1, RALGAPA2, RALGAPB, RAMP1, RAMP3, RAN, RANBP1, RANBP17, RAP1A, RAP1GAP, RAP1GAP2, RAPGEF1, RASA3, RASGEF1A, RASGEF1B, RASGEF1C, RASGRF1, RASGRF2, RB1CC1, RBBP8, RBFOX1, RBFOX3, RBM20, RBM47, RBPJ, RCAN2, RCBTB2, RCL1, RCSD1, RELB, RELL1, REPIN1, RER1, RERE, RERG, RET, REXO1, RFFL, RFLNA, RFT1, RFTN1, RFX2, RFX6, RFX8, RGCC, RGS1, RGS12, RGS20, RGS6, RGS7, RGS9, RHBDL3, RHOT1, RHPN1, RHPN2, RILPL1, RIMBP2, RIMS2, RIN1, RIN2, RIN3, RIOK3, RIPOR2, RIPOR3, RND1, RNF123, RNF144A, RNF144B, RNF182, RNF213, RNF4, RNF44, RNFT2, RNGTT, ROBO2, ROCK2, ROPN1, ROR2, RORA, RPA2, RPEL1, RPH3A, RPH3AL, RPL13, RPL28, RPL29, RPL36, RPL37A, RPS14, RPS27, RPS6KA2, RPTOR, RRM2, RSPO4, RSU1, RTBDN, RTN4R, RTN4RL1, RTP5, RUFY4, RUNX1, RUNX2, RXRA, RYR1, RYR2, RYR3, S100PBP, SAMM50, SAP130, SARS2, SBK2, SBK3, SBNO2, SBSPON, SC5D, SCAMP2, SCAP, SCARA5, SCARB1, SCGB3A1, SCMH1, SCN4A, SCN5A, SCNN1B, SCUBE1, SDC1, SDC3, SDCCAG8, SDK1, SDK2, SDR16C5, SDR42E2, SDS, SEC14L1, SEC23IP, SELENBP1, SELENON, SELP, SEMA4D, SEMA4G, SEMA6B, SEMA6D, SEMA7A, SENP1, SEPTIN9, SERGEF, SERINC1, SERINC2, SERINC3, SERPINA12, SERPINA2, SERPINA3, SERPINB1, SERTAD3, SETBP1, SETD3, SETX, SEZ6L, SFMBT2, SFRP1, SFXN1, SGCA, SGCB, SGPP2, SH3BGR, SH3BP4, SH3GL1, SH3PXD2A, SH3RF3, SH3TC1, SHANK2, SHC2, SHC3, SHD, SHH, SHISA6, SHISA7, SHISA9, SHISAL1, SIAH3, SIGLEC12, SIGLEC15, SIGLEC5, SIPA1L3, SIRPA, SIRT1, SIRT5, SKA1, SKP1, SLA, SLC12A3, SLC12A7, SLC12A8, SLC13A4, SLC13A5, SLC15A4, SLC16A5, SLC17A3, SLC17A9, SLC19A1, SLC1A7, SLC22A11, SLC22A12, SLC22A2, SLC22A23, SLC22A7, SLC24A3, SLC25A33, SLC25A36, SLC25A42, SLC25A51, SLC26A11, SLC26A4, SLC26A5, SLC27A6, SLC28A1, SLC2A10, SLC2A12, SLC2A5, SLC2A6, SLC2A9, SLC30A4-AS1, SLC30A7, SLC35D4, SLC35E3, SLC35F2, SLC35F3, SLC38A10, SLC39A11, SLC41A3, SLC44A1, SLC45A1, SLC45A4, SLC46A2, SLC49A3, SLC4A3, SLC5A9, SLC66A2, SLC6A1, SLC6A12, SLC6A19, SLC6A3, SLC7A10, SLC8A1, SLC8A2, SLC8B1, SLC9A1, SLC9A3, SLC9A8, SLC9A9, SLC9C1, SLC9D1, SLCO2A1, SLCO5A1, SLFN5, SLIT1, SLIT2, SLIT3, SLURP1, SMAD7, SMARCD3, SMG5, SMG6, SMIM17, SMIM20, SMIM23, SMIM24, SMIM35, SMNDC1, SMOC1, SMOC2, SMOX, SMYD2, SMYD3, SNAI1, SNAP29, SND1, SNPH, SNTA1, SNTB2, SNTG2, SNX10, SNX16, SNX29, SNX30, SNX32, SNX9, SOD2, SOHLH1, SORBS1, SORBS2, SORCS2, SORCS3, SORL1, SOX13, SP4, SPAAR, SPACA7, SPAG16, SPAG17, SPATA18, SPATA3, SPATA31D3, SPATS2L, SPEF2, SPEN, SPG21, SPHK2, SPI1, SPIDR, SPIRE1, SPNS3, SPOPL, SPOUT1, SPPL2B, SPRING1, SPRY1, SPSB1, SPTB, SPTBN4, SQOR, SRBD1, SRC, SRL, SRPK2, SRRM3, SRRM4, SSC5D, ST14, ST18, ST3GAL3, ST6GAL1, ST6GALNAC3, STAG1, STAP2, STAT5B, STAU2, STIM2, STK10, STK25, STK32B, STKLD1, STMN2, STX18, STX3, STX8, STXBP2, STXBP5L, SUGP2, SULF2, SULT1A1, SULT2B1, SULT4A1, SUMO3, SUN2, SUSD4, SV2B, SV2C, SVOP, SYCE1, SYCP3, SYK, SYN3, SYNDIG1, SYNE3, SYNJ2, SYT1, SYT2, SYT3, SYT8, TACC1, TACC2, TAF4, TAFA1, TAFA5, TANGO6, TAS1R2, TASOR, TBC1D14, TBC1D16, TBC1D22A, TBC1D30, TBC1D31, TBC1D32, TBC1D5, TBCE, TBKBP1, TBX19, TBX5, TCEA3, TCEANC2, TCERG1L, TCF20, TCP10L, TCP11, TDP1, TDRD15, TECPR1, TECTA, TEKT5, TENM2, TENM4, TERF1, TESMIN, TEX29, TFAP2E, TFDP1, TFEB, TG, TGFA, TGM2, THADA, THAP4, THAP8, THBS2, THNSL2, THRA, THRAP3, THRB, THSD4, THSD7A, TIAM1, TIFAB, TIMP3, TINCR, TJP1, TLCD3B, TLCD5, TLE1, TLE2, TLE3, TM4SF19, TMC6, TMCO4, TMED3, TMED7, TMEM114, TMEM117, TMEM119, TMEM120B, TMEM132B, TMEM132C, TMEM132D, TMEM143, TMEM161B, TMEM169, TMEM178B, TMEM179, TMEM181, TMEM217, TMEM238, TMEM243, TMEM255B, TMEM270, TMEM273, TMEM52B, TMEM63C, TMEM72, TMEM91, TMOD3, TMPRSS2, TMPRSS6, TMPRSS9, TMTC2, TNFAIP8, TNFRSF19, TNFRSF8, TNFRSF9, TNFSF14, TNFSF18, TNFSF9, TNKS, TNNI2, TNNT3, TNR, TNS1, TNS3, TOGARAM2, TOM1, TOX2, TP53BP2, TP53I11, TP63, TP73, TPCN2, TPM4, TPO, TPPP, TPRX1, TPSAB1, TRA2A, TRABD2A, TRABD2B, TRAF1, TRAF3IP3, TRAK1, TRAPPC12, TRAPPC9, TRARG1, TREML2, TRIB1, TRIM2, TRIM67, TRIML2, TRIO, TRIOBP, TRPM1, TRPM2, TRPM4, TRPM5, TRPM7, TRPV3, TRPV4, TRRAP, TSEN15, TSHZ2, TSHZ3, TSNARE1, TSPAN17, TSPAN18, TSPAN32, TSPEAR, TTBK1, TTBK2, TTC12, TTC7A, TTF1, TTLL11, TTLL2, TTLL8, TTYH1, TTYH2, TTYH3, TUBB2B, TUBGCP3, TWIST2, TXNIP, TXNL1, TXNRD2, TXNRD3, TYK2, TYW1B, UBASH3A, UBE2J1, UBE2QL1, UBE2R2, UBE2W, UBE4B, UBL4B, UBTD1, UBXN2B, UCK1, UCN3, UHRF1, UMODL1, UNC13A, UNC5A, UPF2, UPK3A, UROC1, USP10, USP17L18, USP36, USP43, USP48, USP7, UST, UTS2, VANGL1, VAV1, VAV2, VDR, VEGFA, VIPR1, VIPR2, VMP1, VN1R4, VOPP1, VPS33A, VPS37D, VPS53, VRK1, VSTM1, VSTM2L, VSTM4, VSX2, VWA5B1, VWC2, VWCE, VWF, WAC, WASF2, WDFY3, WDFY4, WDR25, WDR27, WDR59, WDR70, WDR86, WFDC1, WFS1, WNK2, WNT2B, WNT3A, WNT5B, WNT7A, WNT7B, WNT9A, WSCD1, WSCD2, WWOX, XKR4, XPO6, XRCC5, XRCC6, XXYLT1, XYLT1, YIF1B, YY1AP1, ZBTB16, ZBTB42, ZBTB7A, ZBTB7C, ZC3H13, ZCCHC10, ZCCHC2, ZCWPW2, ZDHHC14, ZDHHC20, ZDHHC7, ZER1, ZFAT, ZFHX3, ZFHX4, ZFP30, ZFP36L2, ZFPM1, ZFPM2, ZFR2, ZFYVE28, ZG16B, ZIC5, ZMAT4, ZMAT5, ZMIZ1, ZMYND12, ZNF12, ZNF124, ZNF197, ZNF236, ZNF317, ZNF331, ZNF385B, ZNF385D, ZNF407, ZNF423, ZNF444, ZNF454, ZNF469, ZNF488, ZNF512B, ZNF532, ZNF536, ZNF562, ZNF605, ZNF627, ZNF691, ZNF703, ZNF704, ZNF71, ZNF724, ZNF800, ZNRF3, ZNRF4, ZSCAN5A, ZYX

Column: 13072_2018_252_MOESM3_ESM.xlsx-Supplementary_data_file_2H-Unnamed_3
Genes (84): ABR, ACTR3B, ADAMTS2, ADIPOR2, AGAP1, ARHGEF16, ATAD3A, ATAD3B, BCAS3, BMF, C3, CACNA1I, CADPS, CAMK2B, CASZ1, CD300LG, CFAP46, COPB1, COTL1, CTDP1, DENND3, DIP2C, DLGAP2, DUSP16, DYNC2LI1, EXD3, F7, FAM117A, FBXL7, FBXW11, GRK1, GZMB, HRH1, IBA57, IL17D, INPP5A, INPP5E, IQSEC1, KAT2B, KIF1A, L3MBTL3, LGR5, LHPP, LIMCH1, MAD1L1, MAEA, MAP3K3, MAPK8IP3, MLXIPL, MUC5B, MYT1, NDUFA10, NINL, NOC4L, OSBPL7, PCMTD2, PGBD5, PKP3, PLIN4, PRDM16, PTPRN2, PTPRO, RASA3, RBFOX3, RERE, RPTOR, SCFD2, SLC25A26, SND1, STAU2, SUN1, TAFA5, TFDP1, TMEM132C, TMEM132D, TPO, TRAF2, TYRP1, USP13, UTP23, VDR, WNT5B, XXYLT1, ZNF618
